Paper: PMC9051620 (part 4 of 5)
Gene lists read by software from the paper's tables and supplementary files (Rummagene). Names were converted to human gene symbols, whatever the organism studied; row order is not kept.

Column: mmc5.xlsx-A_DiffB_q_e-10_ESF_ESFhyp_DOWN-Gene_symbol
Genes (2269): TRAPPC3 NDUFV2 CBR3 RPL35 PFDN1 TTC27 MAP3K5 RPN1 ODR4 ARMC6 H2AC6 PSMB6 SGF29 GTF2A1 HCCS DENR RPP14 TPMT RUFY2 OGFOD2 NME1 RPL3 U2AF1 ELL H1-4 SYT11 ZNF706 UBR5 NCAPH CCDC88A H3C4 DDX24 CREB3L2 RPL26L1 MTG2 SENP6 TCERG1 EVA1C LARP7 TFCP2 TMEM45A LACTB AURKB RNF114 YARS1 VAMP4 CDADC1 DYNC2H1 NKAPD1 HMG20A HSPA1L GRWD1 ISOC2 DPH6 KCTD9 RNF170 ELP6 PSMD4 PALS1 RBX1 CERS5 NSUN6 TRDMT1 ENDOV GMNN STK11IP TTC23 PSMD11 PRPF38A DUSP3 HSP90B1 VCL PTGR2 FAH ACBD6 PPP2R1B GPBP1 MELK METAP1D DAZAP2 MICOS13 MTERF3 SAR1B ANKRD13A SCAMP2 CCNI SPATA9 GTF2E1 DPH1 PTBP3 ERF PIK3R2 NUP160 ZNF140 SCAF8 POU6F1 MRPL47 ZDHHC7 NUDT4 CDK19 SLC50A1 WWP2 TAPBP KAT6B MRTFA TTPAL NOL3 SEC23B ITPRIP PEX13 SNRPC TNIK USP33 UQCRH RPS6KB2 ARL3 RIC8B LRRC57 GPATCH4 MRPL48 MAPKBP1 IRF7 CDT1 MAP1A HLA-C FUBP1 ARFGAP2 MCM7 CYB5B TOB2 RBM23 ASPH UBL7 MTF1 C4orf46 BORCS7 CENPC COL1A2 KIAA0513 VAMP2 MTIF2 CBLB SYF2 POLR2J3 ECHDC1 RBM48 R3HDM1 ZBED8 CREM AFG3L2 H2AC15 LYRM4 ATG16L2 ZFYVE26 HIKESHI CCNL1 PNRC1 ZNF106 ZNF846 HSDL2 TRIM39 HAUS1 KDELR1 HLA-B MMADHC EMP1 LRIG2 UBXN4 CD63 SRPX2 TRMT112 KLF11 TMEM87B RRN3 HIBADH KPTN CHTF8 CCDC61 C21orf58 COPB2 ITPRID2 AAGAB TMEM138 SOCS4 HSCB NCSTN RPS14 PLAUR PHACTR4 TMSB4X KPNB1 CEBPZ BPHL WSB1 KRABD4 BLOC1S3 PHB2 U2AF2 JAGN1 GPX8 NIF3L1 RSRC2 PPCDC ARL6IP1 PABPC4 FBRS NOAZFP ELF2 GABPB2 YWHAE BDH2 DSTN MEX3A DUSP5 MYL12A DOHH NR4A2 IFT172 TSEN15 MTHFD1L PHF1 MMAA PABPN1 RRM2B ARHGAP17 GPR107 DCTN2 TFE3 MAGOHB CDC42EP2 GMEB1 INTS4 SEPHS2 PRRT1 RPN2 TUG1 HMGN2 NPRL3 CBY1 ATP10D FAM161A ZNF77 WDR20 COL3A1 TUBB DONSON ODAD4 PIGW ZC3H12C CIC SENP7 MRPS12 AZI2 POP7 CALM2 NFATC2 GET1 LDB1 METTL1 ZFP36L1 RPL12 ATG7 HSPB6 SYPL1 SLC25A19 CCDC28A USP48 CNBP MTCH1 SLC17A5 CCNH RERE GMCL1 SPPL2A EFCAB5 ENTPD5 SECISBP2 CFAP418 DGKH B3GALNT2 PRR14 SMARCAD1 ZC3H7A GORASP2 MTRF1 MINDY1 CD164 PUM1 RNF157 KDM4A RFX1 MTHFSD ITPKC GPRC5A TYW2 ATG3 DOLK S100A6 MDM2 MOSPD3 POLR3C FDPS SCYL2 DCAF7 KRIT1 RNF141 ANKRD49 SPRYD4 HMGB2 BTN3A2 RAB10 ABCF1 DTL SLC39A7 MRFAP1L1 ABHD10 ALS2 TMEM69 MGST3 SERTAD3 EIF2AK4 DCTN4 MARCKS RIOK3 SIRT4 ARPC5 ZNF837 DIAPH3 CFAP54 PSME2 RP2 IFI35 C5orf15 ASPHD1 TIGD6 EPM2AIP1 HNRNPUL2 RPS23 SLC25A44 TMUB2 HMG20B MAP3K6 IFT88 ASF1B NCOA7 DHPS OTUD5 RABGAP1 MRPL57 ERG28 STRAP LRCH3 SYVN1 NKTR POLRMT COX20 RPS19 GPATCH3 COL5A2 ZNF263 CAPZA1 HNRNPA0 NEURL4 FIP1L1 TTC33 ZBTB3 TMX1 DNAJC28 MTHFD1 CRIPT RIDA ERAP2 SMARCE1 PCLAF LAMTOR1 PSMC6 RBM6 MARF1 PPIF FDXR NOP10 N4BP2L2 UBE2T DDI2 RPS10 POC1A POLR3D NFKBIE RCOR1 MAPK1IP1L SLC25A17 VPS45 PRKAG1 NTAQ1 RPL36A NDUFB9 C11orf24 FGGY NID2 EEA1 UBXN6 SF1 RAP1B APEX1 NVL DNAJB1 THAP7 PSMD9 DAPK3 TFB2M KANSL2 LYRM2 FER ECD TCTA EIF3I PPP1R15B ALDH4A1 DNAJC8 C22orf23 CHMP1A H2AC8 NRDE2 OSER1 PIH1D1 CALCOCO2 ZNF789 TRMT1L RPL41 EEF1AKMT2 HSPA4 NBPF3 AKT2 COQ10A IFT20 ABL1 SUPT20H VPS35L PTGER4 RPS26 YWHAQ BAG2 PCDHGC3 ATP5PO SGIP1 PCBP1 YEATS4 WASHC5 ALKBH7 TRA2A SRRM2 RETSAT CIP2A TIGD1 JUN RELA DHX34 MAN2A1 ATAD3A FNDC3A CTSC RMP64 POLR2K GEM BCL2L1 CNPY3 NOL8 QRICH1 UPF2 PML RBL1 DOLPP1 SON NUFIP1 ATP5MC1 TRNAU1AP CIAO2B AIG1 WBP4 NDUFB1 STIL ZCCHC7 SNX15 ZBTB2 RLF HECTD1 ARF3 UBE2B ZNF791 SOCS5 LSM4 TMA7 PRRC2A H3-3A ATP6V0C NOLC1 EXOSC8 BTBD9 SMIM14 IPPK SLC44A2 CYSTM1 PDK2 GATA2 CWC22 DLST DDIT3 SLC60A2 DIPK1A ZFAND5 HRH1 EIF3A TDP2 RSAD1 ZC3HC1 MICU1 UQCC1 TMSB10 RPL24 IFIT3 GFOD2 CRADD MORF4L2 RPRD1B EIF4A1 MPLKIP RPLP0 FAF2 TIMELESS GNG11 PSEN1 KCNK2 MGAT2 TMEM256 ACAD9 RPL21 CCDC107 BLM CDK2 KCTD20 BBLN GBE1 BEND6 FNBP4 HACD2 ZKSCAN1 RAB33B TRMO TBCE CCNT1 EIF1 TMTC3 DSN1 RPL6 SRP54 PAF1 HNRNPF DGUOK KAT5 REL WEE1 RNF25 PRPF38B WDR89 MRPS28 VPS33A TCEANC BYSL TAF1B ANGPTL5 RRAGC DNAJB2 RELT MSL2 ITGB1BP1 PPP1R37 TBCC ALDH6A1 MIS12 LRP6 RELB MEA1 BROX PDHX BUB1B PLK4 RBM15 CEBPB STAT1 DHX29 FTH1 TAF9 MTO1 STT3A RPA2 FZR1 ADAMTS1 SIDT2 RHNO1 METTL14 HLA-E ARL2BP EIF4H ALYREF PPIG NCDN ING1 UBE2H ZZZ3 KNL1 PSENEN SDF2 RBM5 SNRNP27 PJA2 PHF5A CCDC163 INIP COX14 DHX30 ZBED11 COA4 COPS3 SMARCC1 TMED10 H4C3 AP1G1 SEMA3A DDX20 PMAIP1 RPL26 C20orf96 ATP5PD DDX50 PSMC3 ZBTB5 SRSF3 SMURF2 UBE2N LTV1 ZNF81 GPANK1 TMEM230 CAP1 PPP1R12B RPL29 SSR3 GINS1 POLR2A UBE2V2 CAMK1G H4C2 HIRIP3 EYA3 TIMM17B PHC3 ZBED6 EIF2S2 STAT2 NOP58 NRM ADGRF3 SF3A1 LRRC42 CLPX SNRPD1 SLTM ZNF428 CEP55 OGDH RRAS CHIC2 ARF6 NR4A3 IFIT1 RAB21 RPL19 RPL13A UBXN2A LIMA1 SLC35A2 PGLS GLRX TRIP12 KLHL22 DPP9 LSM1 CIMIP6 BRD2 NUDCD2 NDUFAF1 SEC61A2 CSRNP2 APOL6 RAB13 ANKAR VIM EMC4 LSM3 ADAMTS6 UFD1 CDC25A SVBP ISG15 RAB1A MCRS1 OIP5 DYNC2I2 MRPS7 MRPL2 SDHAF2 RICTOR FLT3LG ACTR2 AP2A1 RPRD1A PSPC1 DCP1A NGRN SAP30BP RAP2A RAF1 TMEM39B EXOSC2 RNPC3 PKNOX1 H2AC13 TIPRL KPNA6 ZC3H4 RCC1L ISCU NUDT2 CCDC121 LIX1L TP53INP2 TBC1D25 RAB7A ABI3BP SLC38A2 TMEM106A SPRED3 CYB5D2 DMAC2L PGAP1 ANKRD50 HNRNPL SLC25A3 CRLF3 EID1 CDC42BPA NONO CCDC117 SYNCRIP NIPAL3 PTPN13 SULF1 EPC1 H4C6 COX19 BIRC2 DFFA GTPBP1 AP3M1 KLF6 RBM3 CPED1 HSP90AB1 TMEM80 POLA2 MICB DCAF1 CIART ASTE1 MEF2D SWI5 PSRC1 PTPN14 FKBP3 STAMBPL1 SHC1 HAX1 POLR1B CREBRF CTDNEP1 PRKD2 C4orf36 TOMM40 RPS27L GPR19 IRF2BP2 LCLAT1 KRT19 NIT1 URM1 DRAM1 RAD54L PCNX4 LZTS3 MAGT1 TENT2 ARID5B NFIL3 SFXN3 FOXA3 ARHGAP18 MICU3 TBC1D2 DSEL ILF2 PRDX3 ASXL1 CSNK1A1 DCN USP47 TIMM44 LSM5 RBM14 CDCA3 NUP85 HROB TAF1 RPS24 RPS6 P4HA1 RAB3A DNAJA3 NBEAL1 RAD23A CPT2 MIER1 CDV3 ERCC1 H3C12 DNAAF19 RBBP4 LAYN FNIP1 RBM22 DHX8 FRMD8 IZUMO4 CHCHD1 CENPF ATF5 SPCS2 TBC1D22B CHEK1 NUCKS1 FAM229B SEC11A AIMP1 ABCD3 PSMA5 LMAN2L RBMXL1 USP11 DHDDS GOSR1 INTS14 CNOT9 EAPP RABEPK PEX39 PTRH2 ZSCAN22 FAM76A VPS11 RPL23A ZFP36 FTL RPS16 DUS4L GRPEL2 ORMDL2 RPL15 CYP20A1 DRG1 INTS3 TRMT5 SCAF11 SRSF1 ANGPT1 CSTF1 ATP6V1G1 WBP2 POLR2I NR1D1 GEMIN2 NAP1L5 MRPL45 UBB MPV17L2 SLC25A32 DDX6 NABP1 YIPF5 RFC3 HES4 PSMB10 AHCYL1 NFX1 NFKBIB TTC32 SAT1 GLYCTK SLC25A28 STMP1 CZIB CFAP36 PICALM SECISBP2L GOLPH3L CCDC47 CCT8 MYL6 DLGAP5 CLCN3 CEP135 AKR1A1 ZNF335 PIGP KLF9 ERH NLRC5 NRBP1 RALBP1 CEBPZOS BTN2A2 RPS25 RDH11 ATP6V1F DCXR TMEM208 EMILIN2 PSMB7 NDUFB3 NDUFC1 SNRPA TNRC6A IL5 VCPIP1 LSM10 JAK2 TCF19 ATR RBM34 TNFRSF19 SRSF7 ACTR10 RWDD1 PNRC2 RPS27 SERINC1 CLPTM1 RCBTB2 PSMA3 NDC1 ST13 CAMK2D FUBP3 KGD4 TRAPPC6B FBXO48 PSMD3 SERINC3 JUNB ASXL2 SLC2A3 FAM76B STX4 TSG101 BBS12 NUMA1 RBSN RPL37 ODC1 AP5S1 BIN3 PRMT1 LMAN2 SLC35A4 H1-2 MANBAL GTF2E2 SP100 ATP2B4 PSMG3 ACTR1A ZNF397 PVR HERC4 MOCS3 VPS26A TSPYL2 SNAI2 GOLM2 PFAS KHDRBS1 DCAF4 SIK2 GANAB MRPL4 ISY1 RO60 DUSP14 KIF14 CDC42 PREPL HP1BP3 IRF3 ANAPC16 RNF11 ARMC9 RPF2 DDA1 OSMR CCDC97 ING4 HNRNPA3 AOPEP ANKRD40 TRIM69 CAMLG NAP1L1 DHFR2 RBM18 SLC7A6 TARDBP ARL2 GPX1 GK TOP2A ZNF672 WDR73 NME6 BANF1 PCIF1 RPL34 LACC1 OXSR1 THUMPD3 USPL1 CEP70 MDH2 STARD9 GPATCH11 HNRNPUL1 TM4SF1 IDE SDHC PPP4C GLIPR1L2 ATF1 NCKAP5L LETMD1 RPL17 APOL2 MRPL27 UTRN NOL11 CREB1 AARSD1 PSMB2 KIF18A NUFIP2 INAFM1 SLC9A8 HYI RAB23 NAT10 COQ7 PIAS3 CCDC167 METTL27 NDUFB4 PIGV EHMT2 THRAP3 B4GALT3 CEP170 TMEM120B YIPF3 MRPL51 DTWD1 CDC50A PPP1R15A CREB3 HECTD2 CIPC HMCES XRN1 C4orf33 ZC3H6 ENTPD4 PSMD7 SWAP70 KAT7 ZFPL1 CHMP4A LAPTM4A ANXA7 FGF7 CCL2 CDK7 SFR1 ZNF487 DUSP16 ENSA TRIP11 PITRM1 CRAT SUZ12 CDK12 ING3 POLE3 CENPH NPAT TPT1 NDUFA11 TRAPPC1 COPG1 YIF1A SDE2 GLE1 MPC2 C9orf78 ELK4 FBXO8 CNOT8 PIP5K1A MR1 ZSWIM9 ENAH RHEBL1 COL8A1 UBC NQO1 STXBP3 DESI1 RAB35 CDC27 ADAT3 ERP29 SAP18 PDCD6IP RPL7L1 DDX3X GCC2 SIN3A HELLS ERCC6L2 DDX27 MRFAP1 BZW1 FKBP7 GPR3 SRP9 DNAAF9 BCDIN3D TM2D2 PDLIM4 PPP4R2 MTCH2 PSAP H3C13 ANAPC7 NUDT12 TOMM20 UGDH ATXN3 TLCD1 IPO7 SF3B1 HNRNPDL CEP19 SRR TSPAN10 CHMP1B DNAJC27 GTF2B MSL1 BAP1 H3C6 PSMB4 VDAC2 DEDD2 XIAP TMEM214 UQCC2 RANGAP1 RPL13 SRSF4 ZHX3 SOS2 RPS2 RLIM RAD51B DYNLRB1 DKKL1 RBM12 C11orf65 NDC80 DEDD THADA CEP57L1 PFKM MAPK1 IWS1 PHLDB3 RPF1 SPATA24 HNRNPC STAMBP ZNF580 SERTAD1 NDUFA2 CNOT1 H4C8 TOPORS SNRPD2 SF3B6 TRMT10C TARBP2 EIF6 CACYBP ZNF235 NAPA SFPQ DNAL1 CCDC82 TBC1D16 SUGT1 NECAP1 H3C1 STAT3 SDC4 MED8 DNAJA1 MLLT11 ARCN1 CYB5D1 GOLGB1 TRIM45 RHBDD1 DELE1 BTN2A1 RPL32 NDUFS5 GGPS1 FBF1 H6PD B9D2 P2RX4 PLPP5 AMOTL2 CLTC PAK2 RPS3 AIMP2 METTL23 TMEM41B RAC1 RPL31 ARHGAP19 TOE1 RPS15A PLSCR1 MNT DSTYK DNAJB12 COA7 TRIM41 DDX39A ZNF576 RIT1 L3HYPDH ATG101 BAX RRP36 AP2S1 ZDHHC5 YWHAZ TIA1 SMDT1 MAD2L1 TRIM13 CCDC7 ROCK1 SNAPIN TMED5 MBLAC1 MSANTD3 GATAD2A C17orf100 MAPKAPK2 GNL3L PPP1CB RIPK2 LDLR TMED1 ZNF8 HAT1 ANXA5 TCF25 HMGN4 UTP18 PRR13 HIPK3 PIGK COX8A YY1AP1 POLB MRPL1 CLK1 COL5A3 ATP2A2 PRMT5 HDAC6 RGL2 PTAR1 IER2 RNH1 DPYD LRWD1 RFXANK ZCCHC8 CFAP300 ESCO1 PPIL4 RRM1 NOP2 LPAR1 ATAD5 SPOP TMEM60 CISD2 RPL7A WASF2 MTX1 RBFA ZNF34 RNF41 MAPRE1 UBR2 MRM3 STMN1 RPAP1 CCN1 SAR1A TMEM205 ZNF609 DR1 RAB9A C1orf216 IFIT2 ZMYM6 RAB3GAP1 SNRPG LGALS1 SKP1 CFLAR FASTKD5 WIPF2 TXLNA UBAP1 YIPF4 MED13 GPN3 CHMP4B TUBD1 CENPT SPRY4 CD44 HTR2B TBK1 SRRT SRP14 WDR75 CIB1 THAP10 EIF2S1 THAP2 PPARD ZNF548 TM9SF4 G2E3 FNDC3B PAIP2 COQ10B MRPS10 TMEM237 FBXO38 BTN3A3 RPL35A TTC8 JOSD1 GLMN C6orf62 MAPK8IP3 RSPRY1 ERAP1 XPO1 IP6K1 PPP1R11 MINK1 PRR14L KICS2 MBD3 SMG9 UBR1 TRIB1 ALG8 TXNDC12 TRIM26 SAV1 VAMP1 CTSK NUDT6 CHURC1 SPATA2 TSACC MEPCE OGA PPIL1 GGA1 SH3BP5L ATF4 ENTPD7 PPP2R1A UQCC6 BAG3 FGFR1OP2 H1-0 ATP5MC2 HAUS8 NOC3L FAM234A HNRNPH2 RPLP1 TAF7 USP49 TOB1 TUBA1B CEP85 PSMB5 HUWE1 AP5Z1 SLC20A1 HSPA8 CHP1 WDR91 SPATS2 MCM4 ZNF76 NECTIN2 GSS TRMT13 CLCC1 ZNF770 BLZF1 MEIG1 DNMBP ZBTB26 RTEL1 ZNF839 RNF213 NXNL2 PBXIP1 TBC1D23 TNFRSF10D SNRPB GTF3C1 CALR ULK4 CLIC1 SRGN WDR19 TNFAIP8 DLC1 DYNC1I2 TDP1 SLC25A22 SNRPA1 GGCX CALU DCPH1 RAD51AP1 SPCS1 ZNF410 TRMT10A C19orf47 NEU1 PLAA ISCA2 ZNF653 COL12A1 CAMSAP2 GULP1 UBL3 NASP SF3B4 C14orf119 DPH3 CLIP1 MED18 USP1 ARPC4 POLH AVPI1 ZNHIT6 EOLA2 MRPL33 ARAF H3C7 OSR2 XBP1 ARNT ARPC3 LYSMD3 SMC4 USP53 PPRC1 ICE2 USP9X FUS ZNF79 L3MBTL2 PTCD2 SS18L2 MYADM TMEM50B SSH1 BBIP1 TMEM87A KPNA1 LUC7L ATP5MK GTF3C3 CSNK1D KIF20B TAB1 ARSJ CORO1C H2AC4 SMNDC1 TRA2B YJU2 AGPAT1 RPL11 RHOQ ARSK CAPNS1 CTTNBP2NL B2M RPL27 SPG21 IFT38 RFC2 DDX52 SGTA ZNF473 PSMA4 CHCHD5 KIFBP NAIF1 RPL22L1 TRAF3IP2 SLC35E3 CHD3 HNRNPK DENND5A VPS4B SEC22B EIF2S3 RBM12B RC3H2 TRIM56 EIF3D VAPA TNPO2 ANKRD54 BLOC1S2 NFE2L1 DCAF11 UBE4B XRCC5 GINM1 PEX11B NOP53 TPD52L2 RBM4B PNO1 NFAT5 SDR39U1 TRAF4 CMSS1 PGS1 NMI HNRNPD NSUN4 PCID2 UBE2Z EMD CLASRP CNTRL MTF2 ORMDL1 TRPC4AP ZKSCAN5 GLUD1 PRC1 DCP2 CREBL2 FBXO46 ZFYVE16 CASP9 FAM131A PAPPA SOCS1 IFNAR1 PAICS ADAMTS5 ANTXR1 ALDH9A1 TUBG1 RAB40C CCAR2 BUD31 TMOD3 KIF5B VPS39 CDC5L TYK2 ANKLE2 ZNF274 KIF2C HINFP RIF1 WBP11 DLAT PRKAR1A SETDB1 PHTF1 SNAP29 MAT2A TOR1AIP2 CCNT2 NARS2 USO1 PPP2R3C INO80 HSPBP1 FOS NARS1 PIP4K2B GTF3C4 CRTC2 HIP1 TIMM8B ANG CHLSN PPP1R8 RNF168 ZC3H15 GSTZ1 PSMD13 UGP2 THAP1 SRSF6 VARS1 LUC7L3 TSPYL1 PHF20 RRP12 PSMG1 FOSL1 SRP72 UBE2S RING1 CNOT7 BORCS6 RNF44 NDUFA6 IFIT5 OAZ2 RIOK2 SBNO2 ITPR2 CCDC9 TMEM67 SWSAP1 MRPL14 PRPF3 MED1 ELK1 BTD RAB8B PITPNB ZNF441 FAM219B ETAA1 STOM CCT2 ZSCAN2 ZNF438 TRERF1 DPF2 CCT4 PEX16 TEN1 MRPS21 TFG DIS3 INTS5 MRPL42 USP8 TMF1 USE1 GBA1 IPO9 BCL7B NFU1 IQGAP1 RAD23B MMS19 BCL10 NUCB2 ELL3 SLC43A2 OSCP1 CENPL UQCRC2 RBFOX2 LZTS2 DDX19A SUPV3L1 TTC4 GNPNAT1 PSME4 FKBPL COX6B1 LATS1 TAF8 NICN1 ZRANB2 RPL5 AKAP11 IDI1 MED21 EFHC1 CDK17 PTGES3 PLEKHA4 GORAB KATNAL1 ATF7 CCNB2 ATG2A MASP1 PCF11 ABCE1 TIMM10B PCM1 YBEY RAD9A ATP6V0E1 DNA2 APOM CCDC90B LTAP1 CWC25 ARRDC3 FSBP PHF11 TSEN34 DDX39B RPP40 SELENOT CLTA RSF1 SRPRA LSG1 SNRNP40 CUTA COMMD4 IBTK MRPS23 ZFP91 HNRNPA1 PPWD1 HDAC5 RPS27A RPLP2 ATRX MDM4 ARMH3 BSDC1 KCTD2 ASPSCR1 TRIR UGCG METTL16 NFKB2 MAT2B NFYA OTUD7B ZNF384 PAFAH1B1 ISG20L2 WDR5B GTF3C6 TARS2 ARHGEF12 IER3 KPNA2 CCAR1 ZSWIM8 NPM1 POLR3B RPS9 IFT81 HNRNPR PPP6R3 NAA25 CASC3 RITA1 SETD1A MTRFR PPP1R10 TIMM17A ZNF226 PAN2 TP53RK PAFAH1B2 LMBR1L GMFG ZHX1 KDM5A H2BC12 EIF5A CHRAC1 CYB5R1 GFPT1 ARL6IP6 OSBPL11 MAP4 PRPF8 SMC3 ADAM10 BLOC1S6 RPL27A DDB2 RNFT1 RAB11B PGBD4 SEC61A1 SF3B3 GTF2I PRRC2C TOMM70 SRSF11 MAP2K3 PABPC1 ZSCAN21 CTR9 QTMAN UBE2A LSM2 DERL1 EIF4A2 H2AC11 UFSP2 ZNF512 FRA10AC1 CINP FAU RNF181 RPL9 ANKRA2 ATP5F1B DUS3L RABGGTA EIF4E ZFYVE19 TAP1 AKT1S1 TMEM267 UCHL3 APPL2 EEF2 TUBA1A ATXN7L3 USP3 FEM1C CCDC14 NRDC DAD1 DCBLD2 ELL2 CC2D1B MCL1 ZNF524 ZDHHC17 SMU1 MOK POGZ CHAF1A GUCD1 ZBED5 PCDH18 ATG10 SCFD1 UACA WARS2 TNFRSF11B INTS2 DDX21 BRD4 EIF2D CRYZL1 MECP2 LUM MFAP1 PRMT9 GTF2F1 TTC1 MGME1 ZNF57 TINF2 BAZ1B AMD1 HSPA5 SAFB2 SEH1L MRPL13 MRPS18C TMEM59 RNF13 PLIN3 UVSSA CDC23 PTPN1 EED FASTKD4 JUND BCL6 H4C4 PRDM1 H3C3 ROMO1 PPM1D CCDC15 MIEN1 AP4S1 TFB1M NFATC4 HNRNPA2B1 ZNF513 RPS15 GBF1 TM2D1 KIF9 HNRNPU SAT2 CCM2 PMF1-BGLAP CTF1 SLC9B1 FANCI TBC1D32 DUSP10 ANP32E CSDE1 PARVA NELFE SEC24C SNX1 PPIA YY1 PPM1K HDAC1 DHX36 ALKBH6 RBM39 TP53BP2 NUCB1 TCP11L2 WDR6 SERTAD2 WDR74 BCLAF1 NT5C3A CHCT1 SLC71A1 UBE2K CALM3 COQ6 DDX5 ABHD16A MLEC FEN1 GPATCH8 RPS18 RPL18 EIF5 NLGN1 ETFRF1 MYL12B CCDC32 PSMD12 PSMB1 UBE2M GABARAPL1 ATRAID CTBS PRMT2 PCBD2 ANAPC13 PPID TIAL1 CSKMT RHBDD3 STK17A SOCS2 CDC42EP4 EEF1A1 MED19 AARS1 RPS3A OSTC SOS1 GTF2F2 TATDN3 RBM8A MSL3 INTS9 TAF2 NAGA ESPL1 RPL23 CITED2 ARF4 SRFBP1 EP300 SRSF10 KLHL27 GPSM3 BABAM1 ZAR1L PFDN6 SHF DDX47 TTBK2 DYNC2LI1 HEXIM1 H3-3B VPS18 ADM LCA5 MRPL35 SMARCB1 PSMD2 MRPL44 BICRAL CDC7 THAP8 CENPM HSPA9 ATP1B3 ASNSD1 CKS2 NRAS MASTL FOSB NUDT5 ZNF668 RPAIN SOCS3 BTAF1 DUSP6 RAI1 SUCO CKAP2 BRPF3 PGAP2 HMBS MRPL54 CUL5 NCEH1 EEF1B2 TASOR MAFF EIF4A3 ZNF564 LCMT2 KCTD7 EIF4B UQCRQ DVL2 XPO6 CBX1 ZSWIM1 EIF4G2 COL6A3 VEZT NDUFS8 TIMM9 COPS4 RGCC VEZF1 BTN3A1 SYAP1 LYRM1 UTP6 STARD10 TOX4 H2BC21 BAG1 GIN1 KHDC4 SMARCD1 APH1A ATXN2L PSMC3IP TOMM6 SLC25A16 ZBTB1 AIFM1 POLR3E PSMB8 STK40 PCNP PTCD3 GNG5 AEN BTF3 PRR3 ZNF326 GTPBP2 STAM2 TCEAL9 SLC22A4 CEP97 COL6A1 TLE4 ZNF784 TRIM22 GOLGA5 MICA CYCS TMEM53 POLR3A HARBI1 UBALD2 CATSPERG KITLG EZH1 NDUFB11 RPS4X MYOF RBKS TAF13 MAP3K2 WIPI1 DYNLT1 DNTTIP2 ATP6V0A1 LIN54 AP4E1 DYNC1H1 AGBL3 UPF3A YBX3 RIBC1 MTMR2 VPS37B RPL39 MRTO4 TMEM79 FGF5 LIMK2 PTRHD1 SPAG9 RPS11 IKZF4 HNRNPH3 KIF20A NDUFA13 UQCR11 DBF4B ASH2L PRKAA1 ZNF146 MBD4 TEFM SRRD NFKBIZ DIMT1 MAP3K13 UBP1 ELOB ZNF615 HSPH1 CDK16 HSF1 CACNB3 PGRMC2 SART1 NPC1 BCAS3 PPFIBP1 USP36 KRR1 PRPF4 TAX1BP3 RBM43 TBC1D15 LRP10 RNF121 LIG3 BIRC6 EGR1 POMP ECH1 CLPB PSMD1 RBMX CCDC150 CDKN1B ANGPTL2 CNPY2 GGNBP2 S1PR2 ZCCHC10 SAMD12 ZNF655 TXN ECT2 RPS8 H4C5 BTG1 YWHAG CNOT4 SP1 RAB1B TSC22D2 TRIM8 CCDC28B DXO SHLD3 COPS8 AXDND1 RBM7 ZNF414 GTF2H1 RNF185 GMFB HSPA1B CDKN2D CDHR3 HBP1 CRY2 GATAD2B TXN2 EEF1G NCKAP1 PSMD8 RPL10A

Column: mmc5.xlsx-B_DiffBind_q_e-10_ESF_ESFhyp_UP-feature
Genes (331): PLEKHH1 KCNK9 WIPF3 FRMPD1 SLC16A10 RNF125 PDZD2 ASTN2 SLC13A5 PTPN3 SLC7A5 CD8A KCNQ4 ARNT2 CLMN EPB41L4B HNF4G THSD7A FAM184B FGD4 VWA5B2 DOK6 LONRF2 ANKRD6 DOC2B SRSF12 FAM43B PRR18 CAMK1D PPP1R14C SOX2 TTPA EBF2 NGFR ZIC5 RASGEF1C DCHS2 KCNH8 SLC18A3 ARFGEF3 MTNR1A RORA CCNA1 UGT8 SOX21 RRAGD ADAM23 ST6GAL2 CACNA1D STK32B PIK3AP1 PHF21B GRM8 PTPRU BHLHE22 IGSF9 VLDLR SERPINE2 LGR5 NKX6-2 ASPNAT ST8SIA6 KIAA0040 PCDH1 NKX2-8 RET MARK1 MED12L METTL24 MECOM RAI2 POU4F2 SEMA5B ATP8A2 GPR63 AIF1L SMIM20 TMCC3 SNED1 MIXL1 C3orf80 SUSD5 VGLL2 CTXND1 ABTB3 BARHL2 FBLL1 ZNF423 GUCY1A1 DMRTA1 MGAT3 FOXF2 CELSR1 B3GNT5 NRG4 ANKS1B INSYN1 SFMBT2 ANK1 FOXQ1 ENTREP2 SYT10 CSMD2 ST6GAL1 IGSF3 MAP3K21 NRG2 TLL1 CSGALNACT1 HRK CDH6 GSG1L SLC22A15 ZNF792 DPYSL5 GALNT12 ERC2 TTC9 RGS7BP FAM181B PCDH17 PLXDC2 RUNDC3B ZBTB16 SLC35D3 PTPRZ1 ACADL TRABD2B MEGF11 RIMKLA ALOX5 TESC PLXNC1 MCTP1 CDH22 RELN ADRA2A KLHL32 GADD45G FOXP2 GRID1 SALL3 RBM20 GUCY1A2 FLT3 GRB10 MMP15 MAFB HMX2 TMEM74B MAST4 ADCY1 ADAM22 FGF18 RAVER2 PRR15 TACR1 GPRIN2 FAM78B OTUD7A KCNK13 TMEM132B KCTD12 KCNQ3 NKAIN1 CXCR4 ADM2 LRFN2 ELOVL7 BACH2 IQGAP2 COCH ERBB4 PCBP3 HS6ST3 MRAP2 FZD3 ADAMTS3 WNT9A SPTSSB ILDR2 DLX6 EBF3 GNAL FOXE1 TMEM163 ITGA11 PPP2R2C ADCY5 NOVA1 ADCY2 MAP3K9 HDAC9 PARM1 F2RL1 BMP6 CHDH LRP2 TGFA TBC1D30 NTN1 TLCD4 SOX9 FOXN4 WNK2 ADRB1 GJD2 MAPK4 MINAR1 FAM131B HIVEP3 PIP5K1B GDF6 NTNG1 B4GALNT3 NRCAM SUSD4 KCTD15 PRKAA2 INHBB PPM1H FGFR3 KCNQ5 CCSER1 CACNG4 RGMA LGI2 CDHR1 PNMA2 B3GAT2 P2RY1 MN1 CHD7 ENTREP1 CACNA2D3 PLXNA2 KCTD1 GAREM1 ROR1 ADRA2C SOX18 C2orf72 ISM1 C11orf87 PCOLCE2 INSM1 INSYN2A GABBR2 PDE3B CALB2 SLIT3 AK4 SMIM32 PGBD5 KSR2 GJB3 BARX2 LDLRAD4 ASNS CXADR NKD1 LRRC7 COL23A1 PPM1E BCL11B SAMD5 PRDM16 WNT11 PCSK5 RPRML TRIM71 ZNF704 ETNPPL SP8 LONRF3 CHST1 DUSP26 ALK GHR CHD5 ZIC2 UNC5A SORCS2 CNKSR2 KCNB2 PSD4 GRB14 KCNG1 SNAP91 NKAIN2 STON2 PPFIA4 GDNF ELAPOR2 TRIM67 GPC5 AVPR1A PDE8B TCF24 RARRES2 TMEM74 DYNC1I1 ALDH5A1 ALX4 PPFIA2 CRLF1 FMNL1 NRG1 FZD8 POU3F2 KCNH2 MGAT4A IRX3 BICDL1 EPHB6 TGFBI IGDCC3 RIPPLY2 SYT15 SLITRK3 DTNA GPR27 PALM CYP26A1 CAMSAP3 RHOU LRATD2 IGFBPL1 TM6SF1 SH3GL3 DENND11

Column: mmc5.xlsx-B_DiffBind_q_e-10_ESF_ESFhyp_UP-Gene_symbol
Genes (332): PCSK5 INSYN1 CCNA1 PSD4 CACNA2D3 NRG4 PNMA2 BMP6 BCL11B TMEM163 SORCS2 MTNR1A NTNG1 PRR18 ROR1 GRB14 TRIM67 WNK2 LRFN1 ADRA2A GRM8 PRKAA2 PRR15 MIXL1 GUCY1A2 DCHS2 HIVEP3 MRAP2 LRRC7 RAVER2 TCF24 PPM1H TRIM71 CACNG4 MEGF11 CDH22 ZNF423 LRATD2 AIF1L FZD3 ABTB3 RIPPLY2 EBF2 GJB3 FAM43B PDE8B GHR FOXN4 BARX2 IRX3 ALDH5A1 ADCY1 MAP3K9 KCTD1 SYT10 ERBB4 LRP2 FGFR3 PTPRZ1 TMEM132B B3GNT5 C11orf87 ST6GAL1 RNF125 ATP8A2 GNAL ALOX5 ARNT2 SMIM20 ZIC2 GPC5 LONRF3 KCTD12 RET ZBTB16 NKX2-8 GPR63 RARRES2 NRCAM VGLL2 DOK6 DUSP26 CDHR1 ASNS FGF18 CDH6 SOX18 ACADL PPP1R14C KCNK13 UNC5A HNF4G RASGEF1C SYT15 GRB10 TACR1 TTC9 FAM184B ERC2 KCNB2 ALK IGDCC3 BARHL2 TTPA TMEM74 ZNF704 CACNA1D SLC13A5 WIPF3 DYNC1I1 C2orf72 RBM20 COCH GJD2 GADD45G TLL1 KCNH8 PLXNC1 NTN1 CHDH LONRF2 MED12L KCNQ5 INSYN2A AK4 DTNA TRABD2B CYP26A1 RRAGD RAI2 ANKS1B RORA PGBD5 ALX4 IGFBPL1 NRG1 ADRA2C MN1 FGD4 MAFB PHF21B IQGAP2 GRID1 ST8SIA6 PCOLCE2 POU4F2 TMEM74B ADCY5 BICDL1 MAP3K21 OTUD7A ANKRD6 PCDH17 HS6ST3 KLHL32 DMRTA1 CELSR1 RPRML TMCC3 TGFBI FAM131B INSM1 BACH2 POU3F2 EPB41L4B ITGA11 WNT11 GDNF PALM MAPK4 TBC1D30 STK32B ZNF792 EPHB6 KCNQ3 PCDH1 ADM2 FRMPD1 PALM2AKAP2 DENND11 ADAMTS3 B3GAT2 SLC7A5 SEMA5B HRK CXCR4 RGS7BP ADAM23 ST6GAL2 PLEKHH1 SAMD5 NKAIN2 RHOU METTL24 SP8 PTPRU GALNT12 SOX9 COL23A1 THSD7A TM6SF1 IGSF3 SUSD5 MCTP1 NOVA1 CHST1 CALB2 NKX6-2 RIMKLA VLDLR CD8A CAMK1D ISM1 RGMA NKAIN1 PDZD2 NRG2 TESC PPP2R2C KCNG1 PIP5K1B TLCD4 SNED1 ZIC5 PTPN3 BHLHE22 DOC2B PPFIA2 PPM1E STON2 RUNDC3B SLC35D3 HMX2 FOXP2 ADRB1 SFMBT2 ENTREP1 FLT3 GABBR2 DPYSL5 ADAM22 ELOVL7 KIAA0040 B4GALNT3 CNKSR2 SOX21 VWA5B2 SLC16A10 NGFR DLX6 CSMD2 MGAT3 KCNK9 CRLF1 ASPNAT CAMSAP3 SLC22A15 MGAT4A GDF6 CXADR FOXQ1 LGI2 SALL3 SPTSSB P2RY1 SERPINE2 GUCY1A1 PIK3AP1 ANK1 MECOM KCNQ4 ELAPOR2 UGT8 ETNPPL PPFIA4 PRDM16 TGFA MINAR1 KSR2 LRFN2 LGR5 FAM78B CSGALNACT1 MAST4 PCBP3 FAM181B LDLRAD4 DACH1 RELN MMP15 GPRIN2 F2RL1 ENTREP2 INHBB SLIT3 KCTD15 SLITRK3 ADCY2 ILDR2 CLMN C3orf80 SNAP91 ASTN2 PLXDC2 GPR27 CCSER1 PDE3B FBLL1 SH3GL3 IGSF9 SOX2 ARFGEF3 GSG1L WNT9A FOXF2 HDAC9 PLXNA2 FZD8 PARM1 CHD5 EBF3 CHD7 GAREM1 MARK1 AVPR1A SLC18A3 FOXE1 SUSD4 FMNL1 KCNH2 SRSF12 NKD1

Column: mmc5.xlsx-C_ChromTime_ESF_ESFhyp_extensio-gene_name
Genes (449): MTNR1A DEPP1 DCLK1 TNFRSF19 PRSS23 CELSR1 NRG1 GRID2IP PGK1 IGFBP7 GPR25 KCNG1 NUAK1 DHRS3 CCDC81 NEXMIF KCNH1 PLOD1 SLC18A3 DMRTA2 KBTBD11 LONRF3 UFM1 DLL3 KLRG2 ANKRD37 CD1D CHAC1 NR2E1 WNT1 FLT4 SLC13A5 DPYSL5 RBM11 SHROOM3 KLF2 GPR27 ACADL IL10RA CDK6 PAK3 SGK1 NPY5R IGSF9 FA2H CXCR4 EMX1 MAT2B KCNB2 ADAP1 IGFBPL1 NHLH2 KSR1 WIPF3 RBP4 CRLF1 ABCB4 ABCB1 ARID5B MCF2L BACH2 LGI2 HPCAL4 DTX1 FOXE1 SOX14 CCNE1 GPR101 POFUT4 SESN2 RET VSNL1 ASTN2 SYT9 GADD45G STARD8 NFATC1 WIF1 DCHS2 MEGF10 RYR1 CLMN AVPR1B MEX3B PRSS56 SKIL KSR2 IL12RB2 NKPD1 BHLHE22 PTPN5 RAB6C ALKAL1 NGFR KCNK10 LGALS7B ZNF423 TTLL5 FBLL1 RUSC2 BSPRY MYRIP SEL1L2 MORF4L1 GFRA4 CRACDL GFRA2 LDLRAD4 GDF6 FSTL5 CPNE4 FBXL16 RUNX2 SLC9A2 PPP2R2B C12orf42 CYP2J2 CSMD3 MYRFL CRTAC1 ABHD16B REXO2 AUTS2 ASCL1 C2CD4B F11R CHRNB2 NAALAD2 SFMBT2 CNR1 ST14 TRIM71 DAB1 MYLK CACNA1D TMEM163 ARHGEF2 POU4F1 VAX1 IRAK3 TMEM108 BEND4 TNS1 OTP FBXL22 MT3 STUM IQANK1 PLEKHG6 KCNJ5 SH3PXD2A NPNT FGF13 JAZF1 WNT9A HOXB9 SP9 ENTREP1 CYRIA SLIT3 EPPK1 ISLR SLITRK3 ANK3 CEBPA CYP26A1 KCNF1 GLI4 LINGO1 ANKRD20A1 TM2D3 ALOX5 CDHR1 LOXL1 ITGA11 HR PKIG BCL11A CACNA1A STXBP6 SLC15A1 SARDH NMUR1 MECOM OXT S100A4 ACTC1 SHANK3 NKX2-3 GAD1 RNF220 ERG MB21D2 ALK RAI2 BARX2 STK32B PLD5 NDRG1 SKOR2 WRAP73 KCNH8 PLXND1 SLC5A8 SOX2 TMEM151A HAND1 MEF2D PCDH19 HIVEP2 PMEPA1 ESR1 RRAGC KCTD15 NMU STON2 EGFR TMCC3 CALD1 ST8SIA4 ZBTB16 SH3GL2 FZD8 PEX5L PABPC3 BMP1 SUSD4 PCBP3 AFF1 BTNL9 SERPINE2 CNTN1 CPVL PLXNA4 ZAR1 CYYR1 WSCD2 E2F6 LRFN2 RTN1 LRATD2 SP8 KCNK9 GPI STK38L MAF ACTN2 DEUP1 EPHA7 KCNA7 PIEZO1 GPRIN2 ERBB4 ARK2C SPOCK3 GABBR2 GPR153 PCLO SOX18 AVP CADM1 FAM43B ZFAND1 MNT CHST1 BHLHE40 SLC38A3 FADS1 GNAO1 POLR1G COL16A1 AIF1L PNMA6A GAS2L2 ZDHHC11 LMO1 C6orf118 PLEC ZBTB7A NKAIN4 VEGFA CCDC158 TMEM178B SHISAL2B IGDCC3 HDAC9 TBX21 ERICH3 TLL1 CA8 LHCGR NPW SYNDIG1L LASP1 NUP62CL UCP1 SERTAD4 ISLR2 PNMA2 SFRP5 IRX3 HOMER2 CAMSAP3 HMX3 KCNQ3 USH1G SYT2 SLC60A1 TNFSF4 DVL1 FAM181B NKX2-4 TEAD3 WDPCP HES2 SP6 RASAL3 FGF8 PRDM6 PCDH10 CLSTN2 EMP3 POU3F2 NGEF TMEM74 NDUFA12 TCF21 CNTFR ANK1 C1QL3 SLC7A5 RARA RSPO2 JDP2 IL17REL DEGS2 PPP1R14C DOC2B GNAL BARHL2 CHD5 KCNH5 DAW1 KCNK3 EN1 CCDC177 MYZAP ERC2 FGF18 SYNGR3 CR2 SNX31 TRIM32 ATP12A AMER2 ANKFY1 RAX SYN2 LAMA3 MAD2L2 TNK2 PRDM13 DDIT4 TRIM67 REEP1 TMEM45A CLEC3B RARRES2 PIP5K1C PRL VWA5B2 VSTM2B MAPK4 CACNG4 EPB41L3 COL23A1 MYO5B FAM180A GPR88 MAL2 CCSER1 BEGAIN PTPN3 CACNA2D3 CERS4 TMCC1 CELF4 NOTCH2 PHGDH GSG1L RGMA S100A10 DEFB135 TIMM13 ANKS1B SULF2 FCGR2A PDE4DIP FOXO6 PRR18 SPSB4 GSC NDRG4 ITGBL1 NAF1 DMRT2 SLC25A13 GDAP1 RERG OTX1 SYT10 LPP TXNIP PLA2G7 ADCYAP1 PHOX2A GJB2 ANO2 LRRN4 PDK1 EPHA10 COA1 KCNH2 RIMKLA PROK2 ZNF273 ROBO3 ATP8A2 CRHBP RASL12 DLX5 DLGAP3 PCDH1 ACTA2 SEC24D KALRN RAP1GAP MCHR2 KCNK12 GJB3 FRYL PCSK6 N4BP3 PDLIM2 BCL11B PKDREJ CACNA2D2 ZNF536 SPARC

Column: mmc5.xlsx-D_ChromTime_ESF_ESFhyp_compress-gene_name
Genes (131): GRIA1 DCAF16 YEATS2 ATP2A2 GPBP1 FOXN3 ANKIB1 VGLL3 USP25 KMT2C GGPS1 PSCA NCEH1 HNRNPH1 MAP3K5 SCFD2 SULF1 RAB32 KCNK2 TNFRSF19 SMG6 KIFAP3 OGFRL1 TNFRSF11B LRRN4CL PLIN2 HMGB2 BUB3 FOXL2 SYNPO2 ARSJ SMAD9 FSBP NPAS4 CCL2 ERLIN1 TENT5A NECTIN3 AHI1 RERE VMP1 WDR26 MBNL1 SAMD4A HERC4 DR1 FGF7 PELI1 SGIP1 HTR2B CCDC14 LYST ETNK1 OSGIN2 EEFSEC SRGN ANXA1 CCDC88A TP53TG3B H3-3B IFI16 ZBTB38 TCF12 TFPI2 RGCC ZNF395 PVR PDE5A SSTR1 ATP10A KRTAP4-9 CHSY1 NEDD4 CUX1 STK17A FRMPD4 APOL6 CTBP2 VEZF1 CDKN2C UBE2K CEP290 RGMB MTUS1 PMAIP1 CTSC GRPR NPTX1 CDK1 EPS8 MYBL1 NPAT GBP4 SERPINB2 JMJD1C PTX3 MAML3 TOB1 LPAR1 TPD52 PIAS1 DNAJB1 SEMA3A COL3A1 MAPK10 HRH1 CPED1 PRKCA CPEB2 ARID1B MLLT3 PHLDA1 HAND2 B3GALT2 TMEM184B ADRB2 SOCS2 IFRD1 TRPC4 SLC25A37 LRRFIP2 FMN2 SOX6 ZNF438 PTGER4 SMC4 MACIR TFPI PCDH7 TRABD2A TM4SF1

Column: mmc3.xlsx-S2B_RNAESFUPesfhyptpm2width-PROBE
Caption: See also Figures S1–S4 and Tables S1, **S2**  Table S2. Gene Set Enrichment Analysis (GSEA) output summaries and rank lists, related to Figure 1
Genes (921): LRRC17 AIMP2 H1-10 RHPN2 HBEGF DNAJC15 AOX1 S100A10 ALDH2 RARRES2 IRAG1 TNFSF4 LOXL1 DUSP8 CAV1 CYP2U1 SERPINB7 MBNL1 HEXIM2 HSPB1 SHB DNAJB4 PLEKHG3 SIX5 SLC2A4RG NLK DKK1 SNAPC1 PRRX2 NUDT19 NICOL1 TGFBI CACTIN LGALSL SAMD1 COQ2 NRBF2 PIGP PLCD3 TUBB2A RFXAP PODN CRIM1 ADRA2A SNRNP27 VGLL3 PAQR7 LMCD1 PPP1R3C LRRC8D IGF1 PPP1R14A PLOD2 SCN9A JPT1 BAIAP2 MYL12A PLBD1 ANKRD1 HMGN2 ADM2 PCK2 NGF GTF2H5 LIMK2 STYK1 ADAM12 ILK RPL27A IMPA2 PARD3B WNK4 MATN3 S100A4 IL12A FZD2 CD55 DYSF PRSS35 IGFBP3 BBLN CERS2 TUBA1C PXDC1 MN1 SSBP1 HYI DCLK2 TCF7L2 ZNF770 MIX23 DHRS4L2 SIGIRR UBE2D4 PYROXD1 PAWR CORIN EHD2 UBA7 VLDLR TMEM14A PRELID2 SEMA3C ADISSP CD200 GPRC5A HAND2 ID1 MGARP CDH4 ACTC1 BGN PYGL ZNF703 JADE1 KLF5 CDC42EP3 COMTD1 LSM5 KRT34 GLTP TOMM22 NEDD9 OSR2 PALM BST1 ZNF219 B3GALT2 PLK2 OPCML CAP2 CCDC80 KDM4B CAVIN3 AK1 MRPL54 TRIQK ELAPOR1 PLP2 FHL3 EPS8L2 PTMS DARS1 HOXA10 FGF9 SFT2D3 CSRP1 HDDC3 CD320 CDH6 TSC22D2 OST4 GFRA1 ZNF580 NDUFB7 SLC16A3 GMDS COL11A1 TEAD4 PDLIM2 MUC1 CISD3 GAPDH PNPLA4 MYL9 ANK2 H2BC12 ANP32E XAF1 TCEAL4 ARL4A RPS6KA4 COL5A1 LDHA ID3 EFEMP1 BNIP3L ANGPT1 CCIN RBM42 MRTFA RNASET2 NEK7 ALDOA DCXR ANKRD12 GOPC EMX2 COX8A PLEKHA2 ST6GALNAC5 STING1 WNT2 PIP5K1A SNX25 SIAH1 MCAM IRF2BP1 JDP2 H2AX NXN ID2 TSEN15 PACSIN3 HIC1 CSRP2 APLP1 MYL12B RASSF7 CLEC3B JOSD2 PPDPF TIMP3 CYCS TMEM177 BBC3 KCNE4 KRT19 NUDT14 GLS RHOB ADAMTS7 STAT4 STX12 SLC31A2 GTF2A2 CCN1 PLPP1 CMBL GBP1 GAS2L1 MT1E SNRPC GCLM ATP6V0E2 COX17 AP3S1 PKMYT1 ANAPC15 RELL2 SLC38A5 PRSS12 AK4 LFNG SP140L PPFIA4 MAK16 LMOD1 ACTB ZBTB7A UCP2 AVPI1 PLPP7 CDKN1B RASGRP3 NDUFAF8 COL8A2 KLF2 MORF4L2 CEBPG COTL1 MFAP3L DLGAP4 ODC1 PIK3C2B KIF17 DUSP19 PTX3 MTPN DISP2 TMUB1 SMYD2 SENP3 HHAT ALKBH7 POLR1G ZC3H3 INKA1 FOXC1 HOXB7 PSAT1 ZBED3 FOXP4 ZNHIT2 MXRA7 HCCS SLC35A1 APBB1IP TP53I3 PRDX6 DUSP1 RPL14 GNG5 VASP TMSB10 PRKAR1B ALDH1B1 KCNK6 MOCS2 MAP6 PODNL1 PLXNB3 H1-2 PLGRKT CSTB PRKAG2 PABPC4L LAGE3 TXNDC17 KCTD11 MYPOP RANGRF IFI6 IFIT2 TPGS1 CYB5R3 JAM2 RPS19 MACROH2A2 UBE2N WWP2 TLCD2 ZFP36 ZNF629 NF2 GPR155 PFN2 EPHA4 CDA CTH JUN CTIF CALHM6 EXTL1 HMGB2 MAFK DPYSL4 FADD ATG4C TGFB1I1 DHRS13 EPHB2 EGLN1 PRSS23 CTXN1 EPN1 IFI27L2 MRPL4 NEXN UAP1 OLR1 PRR7 PTS FADS3 GABARAPL1 MRGPRF ARHGEF37 CCDC28B P4HA1 GADD45A TSC22D3 ZNF224 CNN2 MPDU1 PPCS PRICKLE1 EXOSC6 MAMDC2 GLI1 SH3BGRL3 NUDT18 ASPN LOXL2 RPLP1 KCTD16 PSMC3IP PPID THY1 SLC46A3 BNIP3 PRELID3A CRIP2 COL4A2 LSM4 PIAS3 C1orf198 CD248 PRPS1 ACOX2 SPINT2 TMED1 ARV1 INO80C PRR5L NACAD GDF6 PDLIM1 UCHL1 KIF7 RBMS3 EDN1 RASSF2 COX16 NXPH4 AMOTL2 H2AC6 TES LYSMD2 NTF3 SGPP1 IL7R MTHFD2 CASKIN2 MINDY2 NEGR1 SELENOW HS6ST1 FOXC2 ZYX YEATS4 PRELP CNN1 ERCC6 ACTA2 CPEB2 ETFRF1 PGRMC2 HMMR DDIT4 CTU1 RPS27L PRUNE2 CHD1L JUND ZNF414 PSG5 PRDX1 SALL4 KRT18 ADO COPZ2 ABI3BP F3 CAVIN1 AMACR CCDC124 ZFPM1 MFAP5 SCP2 ZNF579 EIF4EBP1 KIRREL3 STXBP6 CHCHD10 DDAH1 SDR39U1 CDC42EP1 NOD1 RAMP2 HAPLN3 SNTA1 FAIM ENO1 MPG PPP1R16A COX5A SMARCD3 HHIP PGK1 TUBB4B FNDC10 PHGDH MAMSTR TNFSF18 GNA11 PEAR1 SERPINE2 KLF7 LRFN4 ZNF668 LCTL RHOJ RBM24 PFKP SAPCD2 DNAJC11 CARD9 PRR15 NALCN ERBB3 LYPD6B MRPL33 GDPD5 TSPOAP1 MYC BBIP1 BCAM SMS MAP1B ADGRA2 SPSB3 GPT2 EDIL3 MRPL1 HACD1 LHX9 H2BC5 CREB3L1 NDUFAF2 SYNC MIDN EGR2 KDELR3 UBE2S UQCC3 SLIT3 PDLIM5 PITX2 LBH FAM50B HTR1D FGF1 RPL38 CARMIL1 BOLA3 MRPL12 ALKBH5 TMEM171 BSG CPTP ASIC1 PDCL3 COL16A1 CELSR2 KLHL3 SH2D4A TAX1BP3 TRAF5 FST RPP40 VWA1 DGCR6 LYPD6 BCDIN3D ACTN4 PIK3R1 TMEM47 TUBB GATA6 MGAT3 METRNL DEPTOR PFN1 TCEAL1 LARP6 TSPO APOL1 TMEM237 HSPB8 CAV2 FHL2 FSTL3 SVIP NOG CRABP2 CCDC85C RGS7 CHAC1 FBXL22 SDC3 BBS5 PIR SLC7A6OS CHN1 SYNGR2 SLC25A19 ARL8A SLC1A4 RASSF3 SPART TP53I11 COXFA4 CCDC86 ARL4D TAFA5 ACTG1 SLC25A33 PIM1 PXMP2 FILIP1L POSTN CDKN2A PTRHD1 NPDC1 RPL35 CLTB NPR1 PKNOX2 RSU1 ZNHIT1 PLAAT3 NUAK1 FGF2 RNF212 ANKRD13A RBM38 ZNF628 ESM1 SYNPO2 MEX3D NDUFV2 INA CLIC3 GALNT3 FBN1 ADAMTSL5 VSIR JPH2 MYLK MZT2B ARHGDIA TOX BDNF EPHB3 HUNK ARRDC4 SEC61G PTGER1 NFIX RRS1 FERMT2 RRAS2 GNPNAT1 GRPEL2 BAD FMNL1 SPEG ENDOG NUPR1 B4GALNT4 LMO7 ANKRD37 RPS21 MKX SOX12 VEGFA PRKACA NIPSNAP3A CCN2 IRS2 RPE DBN1 TRAM1 FNDC5 AZI2 PLEKHA7 FZD7 PPP1R35 GEMIN7 GBP2 OSBPL10 TUBA1B COX20 PHLDA3 RGS4 PADI2 RDH10 ECM2 SLC4A3 TRMT61A FTH1 CLIC4 STEAP3 ANXA3 NHP2 IPPK PTH1R NPAS1 MARCKS HAX1 WTIP FBXO6 KLF16 SLC2A1 OPN3 FNBP1 CFL1 TCEA3 SLC22A15 HLA-C PGAM1 BOK GLIS2 CORO6 IFIT1 HNMT AS3MT EHD1 NDRG1 PKP4 KAZALD1 MRPL44 ZNF428 SLC25A4 CCDC85B SAP30 MT2A SERPINE1 OLFML3 ADCY7 SGO1 SNAP23 TRIB3 WASHC3 SLC30A1 HES6 MANSC1 COL1A1 ZDHHC12 OSR1 ZNF787 SERPINH1 MZT1 EFHD1 TUFT1 TST MRPS33 MTRES1 COBLL1 CFAP410 EBF1 ZNF205 WIZ LACTB2 ENC1 ITGBL1 SORBS3 TNFSF9 RWDD1 SH3RF2 SKP2 TMEM160 PIP5KL1 PLXDC1 ZNF575 SMURF2 RAB5IF MRPS18A ARHGDIB STK38 SMN2 PDGFA PPIB RILP PDLIM7 CHST15 COX5B ZNF93 PHLDB2 SMAP1 LHPP PLCB1 KCTD15 PEA15 PTTG1 ENO2 OXTR SPAG4 TAGLN SAC3D1 SLC7A6 CCZ1 COMP ZBED11 CCDC107 PIN1 PPP1R3G RNF208 DSTN TMEM267 KMT5A KCND3 ULBP1 CABYR RGS19 ATP10A UGP2 ANXA2 SLC35A3 ATP5MG IGFBP7 SMAD6 SRM CRLF1 PINK1 UGCG SH3BP5 LIMS2 GYS1 ETV6 ZNF804A DES TPD52L1 INTU H4C8 MCUB PAICS GIPC1 ZNF365 TAGLN2 RHOD MSX1 AVEN CYRIB TRABD2A PHLDA2 SOCS1 MAP6D1 HAPLN1 GADD45B LOX PCBD1 TUBB6 BRI3 RPL30 MYL6 POLR2L SGMS2 GPC1 MTHFS EEF1AKMT2 ADAP1 INHBB CDC42EP5 MAPK11 PPA1 BAG2 RPS27A LIMA1 RTKN2 BASP1 ALDH5A1 HOXD9 ACYP2 ATOH8 TPM2 EBPL AURKAIP1 DNAJC9 SYDE1 DDT GAL3ST4 HSPG2 NDUFS4 MED4 RASGRP1 RUSC2 BHLHE40 ID4 UBE2C NTN4 SAMD11 NDUFB8 TCEAL3 MT1X ASNS MCU CDK15 SEL1L3 ALDOC ASS1 FBXO46 OMA1 NDFIP2 SGMS1 KLF4 YDJC DDX20 NUAK2 DDB2 SLC38A4 KCNH1 NEIL3 ZNF593 RIOX2 SGK1 PHPT1 CBX4 PPIL1 C15orf61 RHOU ADAMTSL4 GAS6 RNF41 BICRA EZR ADORA2B PLOD1 CKB THAP8 MIF STPG1 CEBPD HSPA2 MNS1 ATP5ME MKNK2 RAMP1 TSPAN2 CHSY3 STK39 PDK1 HSPB6 GPI FAM89B PHLDB3 RNF126 INTS13 ARHGAP20 PYCR1 LDLRAP1
